Gene lists read by software from the paper's tables and supplementary files (Rummagene). Names were converted to human gene symbols, whatever the organism studied; row order is not kept.

Genes (5): CASR, CUBN, DHCR7, GC, LRP2
Column: fgene-12-677780.nxml--Gene_name
Caption: variants with moderate impact were determined in GC, CUBN, LRP2, DHCR7, and CASR genes (**Table 1**)  Filtered WES results of vitD-related gene variants among vitD-deficient familiesGCCUBNLRP2DHCR7CASR

Paper: PMC8219054
